Paper: PMC9895788
Gene lists read by software from the paper's tables and supplementary files (Rummagene). Names were converted to human gene symbols, whatever the organism studied; row order is not kept.

Column: fgene-14-1106927.nxml--Gene_id
Caption: the top five hub genes (Figure 4E). The five hub genes were identified in **Table 2**  Top 5 in PPI network of interactive genes ranked by Maximum Climate Centrality (MCC) methodCDCA5CENPADTLNCAPHNEIL3
Genes (10): BTF3L4, HMOX1, HTRA3, ITGAV, ITPRIP, MFAP3, NUP43, OLR1, PARP1, SHLD2

Column: fgene-14-1106927.nxml--Gene_name
Genes (9): BTF3L4, HMOX1, HTRA3, ITGAV, MFAP3, NUP43, OLR1, PARP1, SHLD2

Column: fgene-14-1106927.nxml--Name
Genes (5): CDCA5, CENPA, DTL, NCAPH, NEIL3

Column: Table1.DOCX-1-Name
Caption: Click here for additional data file
Genes (5): CDCA5, EXO1, MCM10, NCAPH, RAD51AP1

Column: Table1.DOCX-2-Gene_ID; Table1.DOCX-2-Gene_Name
Caption: Click here for additional data file
Genes (31): CADPS, CCNE2, CDCA5, CENPA, CLSPN, DTL, EMP2, GABARAPL1, GNAL, H4C8, HTRA3, ITGAV, ITGB3BP, ITPRIP, MCMDC2, MGAT5, MND1, MYC, NCAPH, NEIL3, NEMP2, NIM1K, RCBTB1, SCN4A, SHLD2, SPC24, TDG, TENT5B, TPGS1, ZNF367, ZNF546
